Paper: PMC3405991
Source: Rummagene, which extracts columns of genes from supplementary tables. Genes are given as human symbols even where the study used another organism, and not in the table's order.

Column: pcbi.1002603.s001.xls-dataset1-Unnamed_1; pcbi.1002603.s001.xls-dataset2-Unnamed_1
Caption: the transcription and AS edges independently. As illustrated in Figure 3A and detailed in **Dataset S1**  Splicing and transcription inedges for each node in the integrated regulatory network.(XLS)  Click here for additional data file
Genes (191): MKNK1 SIK3 MASTL CDK11A PRKG1 LATS1 MAP2K5 PBK MELK PSKH1 MAPKAPK5 PLK1 ZBTB6 MARK4 SMG1 MAST2 PAK1 MUSK LTK CDK16 NEK9 STK11 RPS6KA4 MAP3K6 PKD2 MOS PIM2 FOXO4 PAK4 E2F1 SGK2 MERTK MAPKAPK3 MET FOXF2 MAP2K1 PIM3 MST1R TLK1 STAT3 NEK4 NRBP1 PLK4 AMHR2 PDK1 RIPK2 ESR1 STK3 SRY HSF1 PAK5 RPS6KL1 RPS6KC1 SIK2 MKNK2 LCK RORA SCYL2 MAP2K4 TBCK ZEB1 ATF6 POU2F1 EP300 NEK11 NFE2L1 PLK3 SRF PIK3R4 TESK2 CELF1 USF1 NEK6 MAP3K7 MARK3 BPTF MAP3K3 ZIC2 FOXD3 NEK1 TRA2A LHX3 SRPK3 LMTK2 SRSF3 STK33 MYO3A MAP3K5 PLK2 FOXD1 NTRK2 MAP3K9 RREB1 PRKX TFAP4 TIE1 LIMK2 TLK2 STK26 MAP2K6 FOXL1 TCF4 MAP3K4 TNK1 YY1 PSKH2 RIPK1 FOXC1 PRKACG PKN2 TEC MST1 MYLK MYT1 MYLK2 LYN PASK SGK3 TBP QKI RIOK3 ROR2 FOXJ2 FOXI1 MAP3K13 PATZ1 SCYL1 GATA1 SRSF2 CDK17 MAP2K3 SLK IRF1 PTK2B PDK2 CUX1 ARID5B TEX14 NOVA1 NEK7 POU3F1 MAP3K10 CREB1 YBX1 POU3F2 NR2F2 TAF1 TLX2 RPS6KA5 NIM1K PRKG2 TFAP2A CDK14 FOXO3 RET NEK2 NTRK1 TP53 MARK2 MAST1 MLKL RFX1 TRRAP NEK8 MYO3B RIOK1 NR6A1 MAK HSF2 STKLD1 PINK1 MAP2K7 TP53RK MAP2K2 LMTK1 MOK MARK1 STK10 RPS6KA2 LMTK3 OSR1 MAP3K11 MBNL1 MAP3K2 MAST4 EIF2AK2 PKN3 SYK STK40 SRPK2 MAPKAPK2

Column: pcbi.1002603.s002.xls-Sheet1-Name
Caption: similar trends were observed for the network derived from Dataset B (Figure S2 and **Dataset S2**)  Normalized expression data for network genes in smooth muscle and heart tissues from the GNF atlas.(XLS)  Click here for additional data file
Genes (56): PAX6 FOXL1 FOXO4 NKX6-1 HLF BACH1 ATF6 AHR NKX3-1 SRSF2 SRSF3 SRSF7 HNRNPA1 GATA2 FOXI1 PBX1 SRSF10 ELK1 TRA2B ARNT HSF1 E2F1 STAT3 HNRNPF SRF FOXJ2 POU3F2 EGR1 SRSF1 POU3F1 NOVA1 FOXO3 BACH2 GATA1 PAX5 HNRNPAB IRF1 FOXD3 YY1 SRSF6 QKI PTBP1 PAX2 TRA2A GATA3 FOXC1 GATA6 HSF2 MEIS1 POU2F1 ATF2 NKX2-2 IRF7 STAT5A SRSF5 MBNL1
